Paper: PMC8290258
Gene lists read by software from the paper's tables and supplementary files (Rummagene). Names were converted to human gene symbols, whatever the organism studied; row order is not kept.

Column: CAM4-10-4677.nxml--Antigen
Caption: 3. The characteristics and pivotal clinical trials of different ADCs are summarized in Tables **1**  Summary of FDA approved ADCsCD33CD30CD22CD79bBCMAHER2Trop‐2Nectin‐4
Genes (5): CD22, CD33, ERBB2, TNFRSF17, TNFRSF8
